Paper: PMC13607724
Gene lists read by software from the paper's tables and supplementary files (Rummagene). Names were converted to human gene symbols, whatever the organism studied; row order is not kept.

Column: v1.xml-Table_1-Molecule
Genes (6): PCSK9, ORM1, S100A7, SERPINA1, APOA1, FGA
